Gene lists read by software from the paper's tables and supplementary files (Rummagene). Names were converted to human gene symbols, whatever the organism studied; row order is not kept.

Genes (6): SLC15A1, SLCO2B1, SLC15A2, SLCO1B1, SLCO1A2, SLC22A7
Column: jm2010332.nxml--transporter
Caption: transporters that act on existing drugs, a subset of which are shown in Table **1**  Known Drug Transporters along with Their Natural Substrates and a Subset of the Identified Drug SubstratesaPEPT1PEPT2OCT1OCT2OAT1OAT2OATP-AOATP-BOATP-C

Paper: PMC3285144
